Paper: PMC10244582
Gene lists read by software from the paper's tables and supplementary files (Rummagene). Names were converted to human gene symbols, whatever the organism studied; row order is not kept.

Column: Table_1.XLSX-Table_1-Unnamed_1; Table_1.XLSX-Table_1-Unnamed_7
Caption: 8 glycometabolic gene sets from the molecular signatures database (MSigDB) (23).3 As shown in **Supplementary Table 1**  Click here for additional data file
Genes (287): AAAS ACACB ACD ACTA1 ACTN3 ADIPOQ ADIPOR1 ADPGK AKT1 AKT2 ALDOA ALDOB ALDOC ANLN ARPP19 ART3 ASIP ASNS B3GNT6 BAD BCKDK BMAL1 BPGM C1QTNF1 C1QTNF12 C1QTNF3 CALR CANX CBR3 CCPG1 CDK1 CDT1 CLGN CLK2 COX11 CRY1 CXCL2 DDB1 DDIT4 DGAT2 DGKQ DNAJB11 DNAJC3 DUSP12 DYRK2 EIF2AK3 ELF3 ENO1 ENO2 ENO3 ENPP1 EP300 EPM2AIP1 ERFE ESRRB FAM3A FAM3C FBP1 FBP2 FKBP2 FOXA2 FOXK1 FOXK2 FUT1 G6PC1 G6PC2 G6PC3 GADD45A GALT GAPDH GAPDHS GCG GCGR GCK GCKR GFAP GFPT1 GNB3 GNMT GNPDA1 GNPDA2 GOT1 GOT2 GPI GPLD1 GPT GPX7 GSDME GSK3A GSK3B GYS1 H4C11 HK1 HK2 HK3 HMGB1 IGF1 IGF2 IGFBP3 IGFBP4 INPP5K INS INSR IRS1 IRS2 KAT2A KAT2B KCNF1 KDELR2 KHK KIF5C LCMT1 LEP LEPR LNPEP LTBR MAEA MDH1 MDH2 MGST2 MIDN MLYCD MST1 MTCL2 MTOR NCOA2 NDC1 NDUFB3 NEU1 NKX1-1 NLN NUP107 NUP133 NUP153 NUP155 NUP160 NUP188 NUP205 NUP210 NUP214 NUP35 NUP37 NUP42 NUP43 NUP50 NUP54 NUP58 NUP62 NUP85 NUP88 NUP93 NUP98 OCLN OGT PASK PBK PC PCK1 PCK2 PDIA3 PDIA4 PDIA6 PDK1 PDK2 PDK3 PDK4 PFKFB1 PFKFB2 PFKFB3 PFKFB4 PFKL PFKM PFKP PGAM1 PGAM2 PGK1 PGK2 PGM2L1 PGP PHKG2 PHLDA2 PIGA PKLR PKM PLK3 PLOD1 PMAIP1 POM121 POM121C POMC PPARA PPARGC1A PPEF2 PPIB PPP1CA PPP1CB PPP1CC PPP1R3A PPP1R3B PPP1R3C PPP1R3D PPP1R3E PPP1R3F PPP1R3G PPP2CA PPP2CB PPP2R1A PPP2R1B PPP2R5D PPP4R3B PRAME PREB PRKACA PRKACB PRKACG PRKCI PRKCZ PRKN PTH PTPN2 PYCR1 RAE1 RANBP2 RELB RGN RHOQ RORA RORC RRM2 RUBCNL SARS1 SDHAF3 SEC13 SEH1L SELENOS SEMG1 SEPHS2 SERPINA12 SESN2 SFN SGK3 SIK1 SIRT1 SIRT7 SLC25A1 SLC25A10 SLC25A11 SLC25A12 SLC25A13 SLC2A4 SLC33A1 SLC35B1 SLC35B4 SLC37A1 SLC37A2 SLC37A4 SLC3A2 SLC45A3 SORBS1 SRC STX4 STXBP4 TBC1D4 TFRC TGIF1 TIGAR TP53 TPI1 TPR TRIP10 TRPS1 TXNIP TXNRD1 UGGT1 UGGT2 UGP2 USP7 VAMP2 WDR5 YWHAB YWHAE YWHAG YWHAH YWHAQ YWHAZ ZAP70 ZMPSTE24

Column: Table_1.XLSX-Table_3-Supplementary_Table_S3_Differentially_expressed_genes_between_risk_groups_in_TARGET_database
Caption: 8 glycometabolic gene sets from the molecular signatures database (MSigDB) (23).3 As shown in **Supplementary Table 1**  Click here for additional data file
Genes (854): ABCA2 ABCB6 ACP5 ACSL4 ACSL5 ACTA2 ACTG2 ADA2 ADAM12 ADAMTS18 ADAP2 ADGRD1 ADGRF5 ADGRL4 ADM ADRA1D ADRA2C AGT AGTR1 AIF1 AKR1C3 ALDH1A1 ALDOC ALOX5AP ALPL AMIGO2 ANGPTL4 ANKRD37 ANO5 ANOS1 ANPEP AOC2 AP1B1 APBB1IP APLNR APLP1 APOC1 APOE APOL1 APOL3 APOL6 ARHGAP18 ARHGAP25 ARHGAP28 ARHGAP29 ARHGAP30 ARHGAP4 ARHGAP44 ARHGAP9 ARHGDIB ARHGEF15 ARHGEF3 ARL4D ARMCX2 ASPN ASPSCR1 ASS1 B3GNT2 B4GALNT1 BAALC BAIAP2L1 BAIAP2L2 BAMBI BARX1 BATF BCL6B BEX4 BMP2 BMP8B BNIP3 BPIFB4 BST2 BTG3 BTK C1QA C1QB C1QC C1QL1 C1R C1S C1orf162 C2 C3 C3AR1 C5AR1 CA3 CA9 CADM1 CALCRL CALD1 CARD6 CASP1 CAV1 CAV2 CBLN4 CCDC152 CCDC3 CCDC71L CCDC8 CCDC80 CCKAR CCL2 CCL21 CCL5 CCL8 CCN2 CCND1 CCND2 CCNE1 CCR1 CCR5 CD14 CD163 CD2 CD209 CD24 CD248 CD320 CD34 CD36 CD37 CD3D CD3E CD4 CD48 CD52 CD53 CD55 CD68 CD74 CD84 CD8A CD93 CDCA7 CDCA7L CDH10 CDH23 CDH5 CDK18 CDKN1C CDKN2A CDKN2D CEBPA CELF2 CEP170B CFH CFI CGREF1 CHST13 CILP2 CIMIP2B CISH CITED2 CKB CKMT2 CLDN5 CLEC14A CLEC2B CLEC3B CLEC4A CLEC7A CLIC2 CLIC3 CMKLR1 CMTM8 CNN2 CNTN1 COCH COL11A2 COL13A1 COL15A1 COL21A1 COL22A1 COL24A1 COL2A1 COL5A3 COL9A3 COPZ2 CORO1A CORT COX6A2 COXFA4L2 CPE CPM CPNE5 CRABP2 CREB3L1 CREBL2 CRIP1 CRIP2 CRISPLD1 CRISPLD2 CRYAB CRYBA2 CRYBG1 CSAG1 CSF1 CSF1R CSF2RB CSF3R CST3 CTAG2 CTF1 CTHRC1 CTSB CTSO CTSS CTTNBP2NL CXCL10 CXCL11 CXCL12 CXCL13 CXCL9 CYBB CYFIP2 CYSLTR1 CYTH4 DAB2 DCBLD2 DCLK1 DCN DCSTAMP DDIT4 DDN DDX60L DEF6 DHPS DIPK1C DIRAS1 DLX2 DLX3 DLX4 DOCK8 DOK2 DOK3 DPP7 DPYD DRAM1 DSE DUSP6 EBI3 ECM2 EDIL3 EDNRA EEF1A2 EFHD1 EFNA1 EFS EGFL6 EGFLAM EGFR EGLN3 EHD2 EHD4 ELK3 EMB EN1 ENHO ENO1 ENO2 EOGT EPAS1 EPCAM EPHA3 EPS8 EPYC ERAP2 ESAM ETV5 EVA1A EVI2B F13A1 F2R FAAH FABP3 FABP4 FADS1 FADS2 FAM131C FAM133A FAM162A FAM171B FAM78A FAP FCER1G FCGR1A FCGR2A FCGR2B FCGR3A FERMT3 FGF7 FGFBP2 FGFR3 FGL2 FIBIN FKBP11 FMO3 FNBP1 FNBP1L FOLR1 FOLR2 FOXP1 FPR1 FPR3 FTL FUCA1 FXYD1 FXYD6 FYB1 FZD2 GABRA3 GAL GAL3ST4 GALNT10 GALNT14 GALNT3 GALNT7 GAS6 GASK1B GBP1 GBP2 GBP3 GBP4 GBP5 GEM GGT5 GGTA1 GIMAP1 GIMAP2 GIMAP4 GIMAP6 GIMAP7 GIMAP8 GJA4 GJA5 GLB1L2 GLIPR1 GLIPR2 GNA15 GNAI1 GNG12 GNG2 GNGT1 GNS GPAT2 GPER1 GPNMB GPR153 GPR34 GPR37 GPR65 GPRC5A GPRC5C GPX1 GPX7 GRIN2D GRN GUCY1B1 GYPC GZMA GZMB H2BC4 HADH HAVCR2 HBA1 HBA2 HBB HCK HCLS1 HCST HES4 HGF HHEX HILPDA HK2 HLA-DMA HLA-DMB HLA-DPA1 HLA-DPB1 HLA-DQA1 HLA-DQB1 HLA-DRA HLA-DRB1 HLA-DRB5 HMGA2 HMOX1 HNMT HPCAL1 HPDL HPGDS HR HS3ST2 HSPB7 HSPB8 HTRA1 HYAL2 IBSP ID1 ID2 IFI16 IFI44L IFITM1 IFITM5 IGF2BP1 IGFBP4 IGFBP7 IGLL5 IGSF21 IGSF6 IHH IL10RA IL13RA1 IL13RA2 IL18 IL2RG IL32 INSC IQGAP2 IRF8 IRX1 IRX5 ISLR ITGA1 ITGA11 ITGA5 ITGAL ITGAM ITGB2 ITM2A ITPKA JAG1 JAG2 JCAD JCHAIN JUP KAZALD1 KCNG1 KCNH2 KCNJ12 KCNJ3 KCNJ5 KDR KERA KIAA1549L KIF25 KIF26A KLF4 KLHL17 LACC1 LAIR1 LAMP2 LAPTM5 LAT2 LCP1 LCP2 LDB2 LDHA LEPROT LGALS9 LGMN LGR6 LIMA1 LMCD1 LMO2 LOXL1 LOXL4 LPAR3 LPAR5 LPAR6 LPL LRRC25 LRRC3 LRRC32 LRRC8D LTBP2 LTK LUM LY86 LY96 LYNX1 LYVE1 LYZ MAGEA1 MAGEA10 MAGEA12 MAGEA3 MAGEA6 MAGEB2 MAGEC2 MAN1A1 MARCHF1 MARCHF2 MATN2 MATN3 MB ME1 MEGF10 MEIS3 MELTF MERTK MEST MFAP4 MFNG MIF MIX23 MLC1 MMD MME MMP11 MMP19 MMRN2 MN1 MNDA MNS1 MPEG1 MPP1 MRC1 MS4A4A MS4A6A MS4A7 MSC MSR1 MSRB3 MT1E MT1F MT1G MT1H MT1M MT1X MT2A MT3 MUC1 MUC15 MVP MYC MYH10 MYH9 MYL9 MYO1F MYOF NCF1 NCF2 NCF4 NCKAP1L NDNF NDRG1 NDRG4 NEDD9 NFAM1 NGEF NID2 NKD2 NKG7 NLRP1 NMI NOG NOTUM NPAS1 NPC2 NPL NPTX2 NPW NR2F1 NREP NRN1 NRP1 NRROS NTN4 NUDT1 NUDT14 NXPH4 NXT2 OAS2 OLFM1 OLFML2B OLFML3 OPN3 P4HA1 P4HA3 PACSIN3 PAGE2 PAGE2B PAGE5 PALLD PALMD PANX2 PANX3 PARM1 PCDH12 PCSK1N PDE1B PDE4B PDGFD PDGFRA PDGFRB PDK1 PDLIM3 PDPN PECAM1 PFKFB3 PFKP PHLDA1 PHLDB2 PHOSPHO1 PIK3AP1 PIK3IP1 PIK3R5 PILRA PKIA PKIB PLD6 PLEK PLEKHO2 PLK2 PLPP3 PLTP PLVAP PLXDC1 PLXDC2 PMAIP1 PMEPA1 PODN PODNL1 PODXL PODXL2 PON3 POSTN POU2F2 PPARG PPFIA4 PRAME PRELP PRKACB PRND PRNP PRPH PRRX2 PRSS23 PRSS35 PSIP1 PTAFR PTCH1 PTGES PTH1R PTPN3 PTPN6 PTPRC PTPRG PTPRZ1 PXDN PYCARD PYGM RAC2 RAC3 RAI14 RAMP1 RAMP2 RAMP3 RASGRP4 RASL11B RASSF4 RBM47 RBP4 RBP7 RCOR2 RCSD1 REEP1 RENBP RETREG1 RFTN1 RGS1 RGS4 RGS5 RHBDL2 RHPN2 RNASE1 RNASE6 ROBO4 RPL36 RPS6KA2 RSPO3 RTN2 RUNX1 S100A1 S100A9 S1PR1 SAMD11 SAMHD1 SAPCD2 SASH3 SATB2 SCAMP5 SCARB1 SCD SCG2 SCRN1 SDCBP SECTM1 SELL SELPLG SEMA3B SEMA3G SERPINA1 SERPINE2 SERPING1 SEZ6L2 SFRP4 SGK1 SGMS2 SH2B3 SH2D3C SH3BGRL SH3RF3 SIGLEC1 SIGLEC15 SIRPA SLA SLAMF8 SLC13A5 SLC15A3 SLC16A3 SLC16A8 SLC17A9 SLC1A3 SLC2A1 SLC36A2 SLC37A2 SLC38A4 SLC38A5 SLC40A1 SLC7A7 SLC7A8 SLC8A3 SLCO2A1 SLCO2B1 SMAD9 SMOC1 SMPD3 SNCG SOD3 SORT1 SOST SP7 SPARCL1 SPI1 SPNS2 SREBF1 SRGN SSC5D SSPN SSX1 ST3GAL2 ST6GAL1 ST6GAL2 STAB1 STAC2 STAT5A STEAP4 STK38L STMN3 SUCNR1 SULF2 TAC4 TAFA5 TAGLN TAX1BP3 TCEA3 TCN2 TDO2 TDRD9 TECR TEK TES TFPI TFR2 TGFBR2 TGM2 THEMIS2 THSD1 THY1 TIE1 TIMP2 TIMP4 TIPE2 TLR4 TLR7 TM4SF1 TM4SF18 TMCC2 TMEM119 TMEM127 TMEM132E TMEM140 TMEM176A TMEM176B TMEM179 TMEM216 TMEM273 TMEM86A TMIGD3 TMSB4X TMT1A TMTC2 TNFRSF11B TNFRSF19 TNFRSF1A TNFRSF21 TNFSF10 TNFSF12 TNFSF13B TNNC1 TNNT1 TP53 TPD52 TPM1 TPST2 TRAPPC1 TREM2 TRIM22 TRIM58 TRO TRPV2 TSHZ3 TSPAN5 TSPAN7 TSPYL2 TUB TXNIP TYROBP UBA7 UBE2L6 UCHL1 UCP2 UQCRHL VAMP8 VAV1 VCAM1 VCL VEGFA VEGFC VGLL3 VSIG4 VSIR VWA5A VWF WAS WIF1 WNT5B XAGE1A ZNF395 ZNF469 ZNF692 ZNF697 ZYX
